Gene lists read by software from the paper's tables and supplementary files (Rummagene). Names were converted to human gene symbols, whatever the organism studied; row order is not kept.

Genes (9): ASPN BST1 COL1A1 COL3A1 CXCL12 FST GAPDH GDF5 GREM1
Column: pone.0095676.pdf-0-Symbol

Paper: PMC4012992
